Paper: PMC12474164
Gene lists read by software from the paper's tables and supplementary files (Rummagene). Names were converted to human gene symbols, whatever the organism studied; row order is not kept.

Column: vetsci-12-00822.nxml-Table_1-Expression
Genes (8): ACMSD, CARNS1, CCNH, DHH, DTX1, MOGAT1, MRPS18C, SOX17

Column: vetsci-12-00822.nxml-Table_1-CTR_vs_Pro1
Genes (8): CKMT2, ENPP2, FKBP5, HSPH1, KANK4, LPIN1, PDE4D, TRPM1

Column: vetsci-12-00822.nxml-Table_1-Unnamed_7
Genes (8): ABHD3, ARHGAP45, CLCA1, CYP4A22, ELF3, KIF21B, KLHL30, LPIN1

Column: vetsci-12-00822.nxml-Table_3-Hub_by_Degree_Method_1
Genes (10): CS, IMP3, MRPS12, RPS15, RPS15A, RPSA2, SDHA, SEC61A1, UBB, YARS1

Column: vetsci-12-00822.nxml-Table_3-Hub_by_Radiality_Method
Genes (10): CS, IMP3, MRPS12, PSMC2, RPS15, RPS15A, RPSA2, SDHA, UBB, YARS1
